Paper: PMC9484203
Gene lists read by software from the paper's tables and supplementary files (Rummagene). Names were converted to human gene symbols, whatever the organism studied; row order is not kept.

Column: 40246_2022_409_MOESM2_ESM.xlsx-Variants-Gene
Caption: Using exome sequencing, we reached a molecular diagnosis for **2**  Additional file 2: Table S2. Clinical information and HTX-related genetic variants in HTX patients with MMP21 variants
Genes (11): NPHP4, MMP21, SMAD2, SHROOM3, DNAI1, ROCK2, NODAL, GALNT11, PKD1L1, DNAH5, MEGF8
